Paper: PMC4587761
Gene lists read by software from the paper's tables and supplementary files (Rummagene). Names were converted to human gene symbols, whatever the organism studied; row order is not kept.

Column: nihms705901.nxml--UniProt_Accession_No
Caption: in Table 2, the predictors occurring most prominently across the twenty runs were examined. **Table 3**  Most frequently observed individual proteins.aLPAAPOBAPOHCD14CPN2F10ITIH2MASP1GPLD1CFPCLEC3BVTN
Genes (7): APOH, LPA, CPN2, CD14, MASP1, ITIH2, APOB

Column: nihms705901.nxml--Gene_ID
Genes (12): GPLD1, ITIH2, F10, CPN2, LPA, CFP, APOH, VTN, APOB, MASP1, CD14, CLEC3B
